Paper: PMC7524128
Source: Rummagene, which extracts columns of genes from supplementary tables. Genes are given as human symbols even where the study used another organism, and not in the table's order.

Column: EHF2-7-3013-s005.docx-0-Genes; EHF2-7-3013-s006.docx-0-Genes; EHF2-7-3013-s004.docx-0-Genes
Caption: Supporting Information, **Table S4**  Table S4. Genes tested and genetic findings in DCM index patients  Click here for additional data file
Genes (56): ACTC1, ACTN2, AGL, AKAP9, BAG3, CACNA1C, CACNA2D1, CACNB2, CASQ2, CSRP3, DES, DMD, DSC2, DSG2, DSP, FHOD3, FLNC, FXN, GLA, ILK, JUP, KCNE1, KCNE2, KCNH2, KCNJ2, KCNQ1, LAMA4, LAMP2, LDB3, LMNA, MYBPC3, MYH6, MYH7, MYL2, MYL3, MYPN, NEBL, PKP2, PLEC, PLN, PRKAG2, PTPN11, RAF1, RYR2, SCN5A, SOS1, TBX20, TCAP, TMPO, TNNC1, TNNI3, TNNT2, TPM1, TTN, TTR, VCL
